Source: Rummagene, which extracts columns of genes from supplementary tables. Genes are given as human symbols even where the study used another organism, and not in the table's order.

Genes (16): CTNNB1, CTNND1, DHX15, ENO3, FLNA, LGALS3, MYH9, PTBP1, RACK1, S100A8, SCRIB, SFN, SPTBN1, TJP1, TOP2A, USP5
Column: KCBT_A_2302924_SM9527.docx-0-Gene

Paper: PMC10793710
